Source: Rummagene, which extracts columns of genes from supplementary tables. Genes are given as human symbols even where the study used another organism, and not in the table's order.

Genes (6): ACE2, IL10RB, PDE4A, IFNAR2, CCR1, CCR5
Column: EMS146273.nxml--Gene
Caption: MR on transancestry summary statistics for hospitalized COVID-19 cases from MVP and HGI (Supplementary **Table 1**)  Significant (P<3.96×10-5) MR resultsIL10RBCCR1IFNAR2PDE4AACE2CCR5

Paper: PMC7612986
